Gene lists read by software from the paper's tables and supplementary files (Rummagene). Names were converted to human gene symbols, whatever the organism studied; row order is not kept.

Genes (6): ELOVL2, FHL2, ASPA, PDE4C, ITGA2B, EDARADD
Column: 13148_2023_1467_MOESM13_ESM.docx-0-Correlation_between_chronological_age_and_DNA_methylation_in_cardiac_tissue_samples; 13148_2023_1467_MOESM4_ESM.docx-0-Promoter_gene_target; 13148_2023_1467_MOESM2_ESM.docx-0-Correlation_between_chronological_age_and_DNA_methylation_in_blood_samples
Caption: Additional file **13**  Additional file 13. Table S5. Correlation between chronological age and cardiac tissue CpG Methylation levels in the different datasets. Values in bold refer to significant correlations

Genes (8): C5, C2, C4A, C3, C7, C12orf57, C6, C9
Column: 13148_2023_1467_MOESM13_ESM.docx-0-Correlation_between_chronological_age_and_DNA_methylation_in_cardiac_tissue_samples_1; 13148_2023_1467_MOESM2_ESM.docx-0-Correlation_between_chronological_age_and_DNA_methylation_in_blood_samples_1

Paper: PMC10053964
